Paper: PMC11357803
Gene lists read by software from the paper's tables and supplementary files (Rummagene). Names were converted to human gene symbols, whatever the organism studied; row order is not kept.

Column: mmc1.pdf-13-Ensemble_ID; mmc1.pdf-13-Gene_symbol
Genes (20): FGD3, GGTA1, PREX1, KIAA0319L, RADX, DMBT1, THSD7A, G2E3, DYNLT1, KLHL41, RSRC1, ATP13A5, DUSP12, MRPL18, NEGR1, CSF2RA, GABRE, KLRC2, TSPOAP1, CXCL17

Column: mmc1.pdf-14-Allograft_rejection
Genes (6): CD80, GCNT1, LY75, GZMB, ITK, CD96
